Paper: PMC7720594
Gene lists read by software from the paper's tables and supplementary files (Rummagene). Names were converted to human gene symbols, whatever the organism studied; row order is not kept.

Column: 13045_2020_Article_996.nxml--Target
Caption: overview of ongoing clinical trials concerning novel antibodies for AML is presented in Table **2**  Overview of ongoing clinical trials of antibodies for AMLCD33CD38CD47CD70CD123FLT3PD-L1PD-1CTLA-4TIM-3CD16/IL-15/CD33
Genes (8): CD274, CD33, CD38, CD47, CD70, CTLA4, FLT3, IL3RA
